Paper: PMC13708526
Gene lists read by software from the paper's tables and supplementary files (Rummagene). Names were converted to human gene symbols, whatever the organism studied; row order is not kept.

Column: v1.xml-Table_1-CYP_Isoform
Genes (6): CYP1A2, CYP2A6, CYP2C19, CYP2C9, CYP2D6, CYP3A4
